Paper: PMC9898891
Source: Rummagene, which extracts columns of genes from supplementary tables. Genes are given as human symbols even where the study used another organism, and not in the table's order.

Column: 13000_2023_Article_1302.nxml--gene
Caption: paraffin-embedded (FFPE) tissues and next-generation sequencing (NGS) technology. Recurrent mutations in PIK3CA, KRAS, MAP2K4, RB**1**  Summary of the genetic profile identified in a case of primary mucinous cystadenocarcinoma of the breast and review of the literaturePIK3CAKRASMAP2K4RB1KDRPKHD1TERTTP53BAP1
Genes (9): BAP1, KDR, KRAS, MAP2K4, PIK3CA, PKHD1, RB1, TERT, TP53
